Source: Rummagene, which extracts columns of genes from supplementary tables. Genes are given as human symbols even where the study used another organism, and not in the table's order.

Genes (14): HOXB6 HOXC9 ISL1 HOXA2 HOXA4 HOXA5 HOXC4 HOXA3 HOXC8 MAP2 GAD1 GAPDH HOXA1 HOXC10
Column: 12276_2023_1003_MOESM1_ESM.pdf-0-Gene
Caption: CA, USA, and cDNA was synthesized using AccuPower® RT-PreMix (Bioneer, Daejeon, South Korea) with oligo-dT-**1**  Supplementary information

Paper: PMC10318049
